Gene lists read by software from the paper's tables and supplementary files (Rummagene). Names were converted to human gene symbols, whatever the organism studied; row order is not kept.

Genes (5): BAG6, C6orf47, CLIC1, GPANK1, PRB3
Column: 41467_2024_53771_MOESM4_ESM.xlsx-Figure_4b-Unnamed_0; 41467_2024_53771_MOESM4_ESM.xlsx-Figure_4e-Unnamed_0; 41467_2024_53771_MOESM4_ESM.xlsx-Figure_4f-Unnamed_0; 41467_2024_53771_MOESM4_ESM.xlsx-Figure_4g-Unnamed_0

Genes (6): BAG6, C6orf47, CLIC1, GPANK1, MSH5, PRB3
Column: 41467_2024_53771_MOESM4_ESM.xlsx-Figure_6k-Unnamed_0; 41467_2024_53771_MOESM4_ESM.xlsx-Figure_7c-Unnamed_0; 41467_2024_53771_MOESM4_ESM.xlsx-Figure_7f-Unnamed_0

Paper: PMC11528051
